Paper: PMC8713748
Source: Rummagene, which extracts columns of genes from supplementary tables. Genes are given as human symbols even where the study used another organism, and not in the table's order.

Column: pnas.2106844118.sd01.xlsx-Dataset_S1-Dataset_S1_Genes_with_rare_LGD_variants_that_show_high_discriminatory_potential_between_cases_and_controls
Genes (426): ABCA13, ABCC2, ABCD4, ABCG4, ABHD12, ACAN, ACAT2, ACSF3, ACVR1B, ADAM30, ADAMTS15, ADPGK, AHNAK2, AKAP11, AKR1E2, ALG1L2, ANKRD2, ANKRD36, ANKRD36C, ANKRD52, ANTXRL, AOC1, AOC2, APOBEC4, APOC3, APOL4, ARAP3, ARHGAP23, ARHGAP31, ARL5C, ASNS, ATL2, ATOSA, ATP8A2, B4GALNT3, BLTP2, BMERB1, BMPER, BRCA1, C12orf42, C12orf60, C1QTNF8, C2orf76, CACNA2D4, CAD, CADPS, CALHM2, CAMSAP3, CAMTA2, CAND1, CATSPERB, CBY3, CCDC14, CCDC69, CCNI2, CCP110, CD24, CDC14A, CDT1, CENPC, CENPF, CFAP90, CFD, CFH, CGAS, CGN, CHAF1A, CHD1L, CHRM5, CIMAP1B, CIP2A, CLDN6, CLNK, CMKLR2, COG3, COL18A1, COQ8A, CPNE1, CPTP, CRYBG3, CSNK1G2, CTCFL, CTRB2, CUTC, CYP2D6, DAB1, DACH1, DAPK1, DBNDD1, DEFB108B, DEFB119, DENND5A, DGLUCY, DKK4, DLGAP5, DLX4, DNAAF4, DNAH8, DNAJC13, DOCK8, DPP6, DRC7, DSG2, DUOX2, DXO, ECI2, ECSIT, EEF1AKMT4-ECE2, EFCAB12, EFS, EGFLAM, EHHADH, EIF2AK3, EIF2AK4, EIF4G1, ELF1, ELN, ELP2, ELP4, EMG1, EMILIN2, EML5, ENO4, ENPP2, EPHA2, EPN3, ERV3-1, ERVV-1, ESYT1, ETS2, EVC2, EXO1, EXOSC5, FAM236C, FAM86B1, FAM86B2, FAM8A1, FAT2, FCAMR, FCGRT, FCHSD1, FGFR3, FMO3, FOXD4L4, FOXO1, FRA10AC1, FREM2, FRMD8, FRMPD3, FSIP1, FYCO1, GAL3ST2, GALNS, GALNT8, GIGYF2, GIMAP1-GIMAP5, GIMAP4, GJC3, GK2, GMPS, GNA14, GOLGA6L9, GPD1L, GPR135, GRID2IP, GRIN2D, GSTO2, GTPBP6, GYPC, GYS2, H3-4, H6PD, HDGFL2, HEPACAM, HLA-A, HMCN2, HNRNPA2B1, HTR1A, HTT, HYI, IFNL3, IFT122, IFT52, IFT56, IL34, IL36A, IL3RA, INHBC, ITGA8, IVL, IVNS1ABP, KBTBD12, KCNJ1, KIF1C, KIR2DL4, KIR2DS4, KIR3DL1, KLHL26, KRR1, KRT26, KRT27, KRTAP13-4, KXD1, LAIR1, LAMC2, LBHD2, LCE2B, LCN10, LCOR, LDHAL6B, LILRA4, LILRB3, LIX1, LMNB2, LMOD3, LOC105372204, LOC107984876, LONP1, LOXHD1, LOXL1, LRRC14B, LRTOMT, LTB4R2, LURAP1, LY9, LYG1, MAB21L4, MAML3, MAN2A2, MAPKBP1, MBLAC1, MCM10, MCM6, MDH2, MED15, MESP1, MMUT, MRGPRX2, MROH6, MRPL15, MUTYH, MYBBP1A, MYBPHL, MYEOV, MYH11, MYH15, MYH4, MYO1C, MYO1D, MYO3A, MYO9B, NBPF11, NBPF12, NBPF19, NDUFA6, NFIA, NOD2, NPR1, NUAK1, NUBP2, NXPE2, OMP, OPA1, OR13C3, OR13J1, OR1E1, OR1L3, OR2Z1, OR4C15, OR52A5, OR5M1, OR5T2, OR8D2, ORAI3, PARP1, PAX1, PCBP3, PCDHB13, PDCL, PGD, PKD1L3, PKMYT1, PLEKHG4, PLEKHJ1, PNKD, POLD3, POLR2A, POMT1, POTEF, PPFIA3, PPIF, PPP1R3G, PRAMEF2, PRDM7, PRG3, PRMT2IP, PRODH2, PRRC1, PSAPL1, PSG9, PSMA8, PTPN23, RABGGTB, RAD51D, RAD9B, RAPGEFL1, RASGRF1, RBMXL3, RBP3, RELN, RESF1, RFX2, RITA1, RNF20, RNF217, RSBN1L, SAPCD1, SCAF8, SCARA5, SCN5A, SDK1, SEC24B, SELENON, SERINC1, SERPINA12, SERPINF1, SETD1B, SF3B2, SH3PXD2A, SHROOM1, SIPA1, SKIC3, SLBP, SLC25A41, SLC25A47, SLC2A6, SLC38A8, SLC39A4, SLC6A12, SLC6A6, SLC7A7, SLCO1B3, SLFN12, SLITRK6, SMURF2, SMYD3, SNX17, SOCS1, SPATA31A6, SPMAP1, SPRY4, SPTB, SPTBN1, SQSTM1, SRCAP, SRD5A3, SRGAP1, STX5, SUSD5, SV2C, SVOPL, SYNGR2, SYNM, TACO1, TAF5L, TAL1, TAS2R30, TAS2R43, TCN1, TDP1, TEKTIP1, TEX14, TFEB, TFR2, TGM1, TICRR, TKTL2, TMEM161A, TMEM275, TNR, TNRC6B, TOX3, TP53, TRIM13, TRIM17, TRIM55, TSLIG2, TSPAN33, TTK, TUBB8B, UCK1, UNC13C, USP2, VAPB, VEPH1, VIL1, VPS18, VWA2, WDR33, XKR3, XKRX, ZBTB49, ZC3HAV1, ZNF160, ZNF233, ZNF273, ZNF283, ZNF439, ZNF469, ZNF497, ZNF507, ZNF562, ZNF616, ZNF668, ZNF682, ZNF708, ZNF736, ZNF750, ZNF771, ZNF790, ZNF8, ZNF808, ZNF814, ZNF844, ZNF850, ZUP1
